Paper: PMC4709136
Source: Rummagene, which extracts columns of genes from supplementary tables. Genes are given as human symbols even where the study used another organism, and not in the table's order.

Column: pbio.1002347.s011.docx-0-ID
Caption: had increased numbers of metabolism-associated proteins when compared to OTUB1 WT (Fig 4E and **S1 Table**)  DAVID Functional annotation of metabolic proteins significantly enriched in the OTUB1 N22A over WT interactome.Proteins significantly enriched in OTUB1 N22A co-precipitants over OTUB1 WT co-precipitants were analyzed with DAVID Bioinformatics Resources (http://david.abcc.ncifcrf.gov/) for functional annotation clustering. Listed are the obtained clusters and proteins for metabolic pathways.(DOCX)  Click here for additional data file
Genes (31): ACAT1 ACAT2 ACLY ADSS2 AK2 ALDOA ATIC ATP5F1A ATP5F1B ATP5PB ATP6V1A COX5A CS DLD ENO1 GAPDH GSTM2 GSTM3 GSTM5 GSTP1 LDHA LDHB PGAM1 PGAM2 PGK1 PKM PPAT SRM UQCRC1 UQCRC2 UQCRFS1

Column: pbio.1002347.s002.xlsx-Raw_Data-Unnamed_22
Caption: These results will not be shown in the IntAct database but are available in **S2 Data**  Dataset of the investigation of the OTUB1 WT and OTUB1 N22A interactome.Peptides assigned to several proteins are presented together with these assigned proteins in one row. Numerical data used in preparation of S1 Table.(XLSX)  Click here for additional data file
Genes (1090): AARS1 AASDHPPT ABCD3 ABCE1 ABCF1 ABCF2 ACAP2 ACAT1 ACAT2 ACIN1 ACLY ACO2 ACOT7 ACP1 ACTB ACTG1 ACTL6A ACTR1A ACTR1B ACTR2 ACTR3 ADRM1 ADSL ADSS2 AGK AGPAT1 AHCY AHSA1 AIFM1 AIMP1 AIMP2 AIP AK1 AK2 AKAP11 ALDH18A1 ALDH9A1 ALDOA ALG13 ALMS1 ALYREF ANKFY1 ANP32A ANP32B ANP32E ANXA1 APEX1 API5 APOH APRT ARCN1 ARF4 ARF5 ARGLU1 ARHGAP21 ARHGDIA ARHGEF10 ARL6IP4 ARMC8 ARPC1A ARPC1B ARPC2 ARPC3 ARPC5 ARPC5L ASCC2 ASCC3 ASNS ATIC ATP1A1 ATP1B3 ATP5F1A ATP5F1B ATP5F1C ATP5F1D ATP5IF1 ATP5ME ATP5MG ATP5MK ATP5PB ATP5PD ATP5PO ATP6V1A ATXN10 ATXN2L BAG2 BANF1 BCAP31 BCAS2 BCLAF1 BMS1 BPNT1 BRCA2 BRIX1 BSG BTF3 BUB3 BYSL BZW1 C1QBP C1orf35 CA2 CACNA1D CACYBP CAD CALD1 CALML5 CALR CALU CAMSAP3 CAND1 CANX CAP1 CAPRIN1 CAPZA1 CAPZB CARM1 CBR1 CBR3 CBS CBX3 CCAR1 CCAR2 CCDC124 CCDC186 CCDC88A CCDC88C CCNB1 CCT2 CCT3 CCT4 CCT5 CCT6A CCT6B CCT7 CCT8 CD2BP2 CDC37 CDC42 CDC5L CDK1 CDK9 CDKN2A CEP70 CFAP210 CFL1 CFL2 CHCHD3 CHD1 CHD4 CHERP CHORDC1 CHTOP CIRBP CKAP2 CKAP4 CKAP5 CKB CLIC1 CLK3 CLNS1A CLTA CLTB CLTC CMBL CMPK1 CNN3 CNOT1 CNOT9 CNPY2 COL1A1 COL1A2 COL4A2 COPA COPB1 COPB2 COPRS COPS4 CORO1C COX4I1 COX5A COX5B COX6C COXFA4 CPSF3 CPSF7 CRKL CS CSDE1 CSE1L CSNK2A2 CSRP2 CSTA CTNND1 CTPS1 CTTN CUL4B CWC25 CYC1 CYCS DBN1 DBT DCD DCTN2 DCTN3 DCTN4 DDOST DDX1 DDX17 DDX20 DDX21 DDX23 DDX41 DDX46 DDX5 DDX50 DHX15 DHX29 DHX30 DHX36 DHX38 DHX57 DHX9 DIS3 DLAT DLD DLST DNAH17 DNAJA1 DNAJA2 DNAJA4 DNAJB1 DNAJC7 DNAJC8 DOCK7 DSC1 DSP DSTN DTYMK DUT DYNC1H1 DYNLL1 E2F6 E2F7 EBNA1BP2 ECHS1 ECPAS EDF1 EEF1B2 EEF1D EEF1E1 EEF1G EEF2 EFTUD2 EIF1AD EIF2S1 EIF2S2 EIF3A EIF3B EIF3D EIF3E EIF3F EIF3G EIF3I EIF3J EIF3K EIF3M EIF4A1 EIF4A3 EIF4B EIF4E EIF4G1 EIF4G2 EIF4H EIF5 EIF5B EIF6 ELAVL1 ELOB ELOC ELP1 EMD ENO1 EPB41 EPB41L2 EPB41L3 EPM2A EPRS1 ERH ERP29 ERP44 ESD ETFA ETFB EWSR1 EXOSC10 EXOSC4 EXOSC6 EXOSC8 EZR F10 FABP5 FAF2 FAM32A FARSA FARSB FASN FAU FBL FDPS FEN1 FHL1 FIP1L1 FKBP1A FKBP3 FKBP4 FLNA FLYWCH2 FRYL FTSJ3 FUBP1 FUBP3 FUS G3BP1 G3BP2 GANAB GAPDH GAR1 GART GCLM GCN1 GEMIN2 GEMIN4 GEMIN6 GEMIN7 GET3 GID8 GIGYF2 GLO1 GMPS GNL3 GOLGA3 GOT2 GPI GPX4 GRB2 GRPEL1 GSN GSTO1 GSTP1 GTF2F1 GTF2F2 GTF3C1 GTPBP4 H1-0 H1-10 H1-2 H2BC26 H4C1 HADHA HADHB HDAC1 HDAC2 HDGF HDLBP HDX HEXIM1 HIF1AN HINT1 HMGB2 HNRNPA0 HNRNPA1 HNRNPA2B1 HNRNPA3 HNRNPAB HNRNPD HNRNPDL HNRNPF HNRNPH1 HNRNPH2 HNRNPK HNRNPL HNRNPM HNRNPU HOMER1 HOMER2 HPRT1 HPX HRH4 HRNR HSD17B10 HSD17B12 HSD17B4 HSP90AA1 HSP90B1 HSPA1A HSPA4 HSPA4L HSPA5 HSPA6 HSPA8 HSPA9 HSPD1 HSPE1 HSPH1 HTATSF1 HUWE1 HYOU1 IARS1 IDH3B IGF2BP1 IGF2BP3 ILF2 ILF3 ILKAP IMMT IMPDH2 IPO5 IPO8 IRS4 IVNS1ABP JAK1 JPT1 KARS1 KATNAL2 KCTD12 KCTD17 KCTD2 KCTD5 KHDRBS1 KHSRP KIF11 KPNA2 KPNA3 KPNA4 KPNB1 KRT1 KRT10 KRT13 KRT14 KRT16 KRT17 KRT19 KRT2 KRT4 KRT5 KRT9 KTN1 LAGE3 LARP1 LARP4 LARS1 LBR LDHA LDHB LETM1 LGALS1 LIMA1 LMAN1 LMNB1 LRPPRC LRRC47 LRRC59 LRRC9 LSM10 LSM11 LSM12 LSM14A LSM3 LSM4 LTA4H LTV1 LUC7L LUC7L2 LUC7L3 LYAR MACROH2A1 MAEA MAGED2 MAP1B MAP4 MAP7 MAPK1 MAPRE1 MARCKSL1 MAT2A MATR3 MAX MAZ MBD3 MCCC2 MCM2 MCM3 MCM4 MCM5 MCM6 MCM7 MCTS1 MDH1 MDH2 MGA MIF MOB2 MPG MRM3 MRPL1 MRPL11 MRPL13 MRPL14 MRPL15 MRPL18 MRPL21 MRPL22 MRPL23 MRPL27 MRPL3 MRPL30 MRPL37 MRPL38 MRPL39 MRPL4 MRPL40 MRPL41 MRPL43 MRPL45 MRPL46 MRPL47 MRPL49 MRPL53 MRPS11 MRPS18B MRPS22 MRPS23 MRPS26 MRPS28 MRPS31 MRPS34 MRPS35 MRPS7 MRTO4 MSH2 MT-CO2 MTAP MTDH MTHFD1 MTHFD1L MTHFD2 MTMR6 MTPN MYBBP1A MYCBP MYCBP2 MYH10 MYH9 MYL6 MYO5C NAA15 NANS NAP1L1 NARS1 NASP NAT10 NBPF9 NCAPG NCAPH NKRF NLRP10 NOB1 NOC4L NOLC1 NONO NOP14 NOP2 NOSIP NPM1 NPM3 NSUN2 NT5C2 NUCLEOLIN NUDC NUDT21 NUFIP2 NUP93 OAT OBI1 ODR4 OGT OSGEP OTUB1 OTUD4 P4HB PA2G4 PABPC1 PABPC4 PABPN1 PACSIN1 PAFAH1B2 PAICS PARK7 PARP1 PAXBP1 PCBP1 PCGF6 PCNA PDAP1 PDCD2L PDCD4 PDCD5 PDHB PDHX PDIA3 PDIA4 PDIA6 PEBP1 PFAS PFDN1 PFDN2 PFKFB2 PFKFB3 PFN1 PFN2 PGAM5 PGK1 PGRMC1 PHB1 PHB2 PHF5A PHGDH PIN1 PIN4 PKM PLS3 PNN PNO1 POLDIP3 POLR2E PPA1 PPAT PPHLN1 PPIA PPIB PPIL4 PPM1A PPM1B PPM1G PPP1CC PPP2R1A PPP3R2 PRDX1 PRDX2 PRDX3 PRDX5 PRDX6 PRKACA PRKAR1A PRKAR2A PRKCSH PRKDC PRMT1 PRMT5 PRP4K PRPF19 PRPF3 PRPF31 PRPF38B PRPF4 PRPF6 PRPF8 PRPSAP1 PRPSAP2 PRRC2A PRRC2B PRRC2C PRSS3 PRSS38 PSAT1 PSIP1 PSMA2 PSMA3 PSMA4 PSMA5 PSMA6 PSMA7 PSMB4 PSMB5 PSMB6 PSMB7 PSMC1 PSMC2 PSMC3 PSMC4 PSMC5 PSMC6 PSMD1 PSMD10 PSMD11 PSMD12 PSMD13 PSMD14 PSMD2 PSMD3 PSMD4 PSMD6 PSMD7 PSMD8 PSME3 PSMF1 PSPC1 PTBP1 PTCD3 PTGES3 PTMA PTS PUF60 PUM2 PYGL QPCTL RAB14 RACK1 RAD23B RAN RANBP1 RANBP10 RANBP9 RANGAP1 RARS1 RB1CC1 RBBP4 RBBP7 RBM10 RBM17 RBM25 RBM26 RBM3 RBM39 RBM5 RBM6 RBM8A RCC1 RCC2 RCL1 RFX7 RIF1 RIOK1 RIOK3 RMND5A RNF20 RNF40 RNPS1 ROCK1 RP9 RPA1 RPA3 RPH3A RPL10A RPL11 RPL12 RPL13 RPL13A RPL14 RPL15 RPL17 RPL18 RPL18A RPL19 RPL21 RPL22 RPL23 RPL23A RPL24 RPL26 RPL26L1 RPL27 RPL27A RPL28 RPL29 RPL3 RPL30 RPL31 RPL32 RPL34 RPL35 RPL35A RPL36 RPL36A RPL36AL RPL37 RPL37A RPL38 RPL4 RPL5 RPL6 RPL7 RPL7A RPL8 RPL9 RPLP1 RPLP2 RPN1 RPN2 RPS10 RPS11 RPS12 RPS13 RPS14 RPS15 RPS15A RPS16 RPS18 RPS19 RPS2 RPS20 RPS21 RPS23 RPS24 RPS25 RPS27 RPS28 RPS29 RPS3 RPS3A RPS4X RPS5 RPS6 RPS7 RPS8 RPS9 RRBP1 RRM1 RRP12 RRP15 RSL1D1 RSRC1 RTCB RTF1 RTRAF RUVBL1 RUVBL2 SAP18 SART1 SBDS SDHA SDHB SEC22B SEC61B SELENOK SERBP1 SERPINF1 SERPINH1 SET SF1 SF3A1 SF3A2 SF3A3 SF3B1 SF3B2 SF3B3 SF3B4 SF3B5 SF3B6 SFN SFPQ SFXN1 SFXN3 SGTA SH3GL1 SHMT2 SHROOM3 SKA1 SKP1 SLAIN2 SLC16A1 SLC25A1 SLC25A11 SLC25A13 SLC25A3 SLC25A5 SLC27A4 SLC3A2 SLC4A1AP SLIRP SLIT3 SLK SMARCA4 SMC1A SMC2 SMC4 SMN1 SMU1 SNAP29 SND1 SNRNP200 SNRNP27 SNRNP70 SNRPA1 SNRPB2 SNRPC SNRPD1 SNRPD2 SNRPD3 SNRPE SNRPF SNRPG SNU13 SNW1 SNX2 SNX3 SPIN1 SPIN3 SPINDOC SPTAN1 SPTBN1 SREK1IP1 SRM SRP14 SRP54 SRP68 SRP72 SRP9 SRPK1 SRPRB SRRM1 SRRM2 SRRT SRSF1 SRSF3 SRSF4 SRSF5 SRSF6 SRSF7 SRSF9 SSB SSR4 SSRP1 STATH STEEP1 STIP1 STK38 STK38L STMN1 STMN2 STOM STON2 STRAP STUB1 SUB1 SUMO1 SUMO2 SUPT16H SYAP1 SYNCRIP TAB1 TAB2 TAB3 TACC3 TAF12 TAF4 TAGLN2 TALDO1 TARDBP TARS1 TASOR2 TBCA TCEA1 TCP1 TDP2 TECR TET1 TET2 TFIP11 THAP9 THOC3 THOC5 THRAP3 TIMCC TIMM13 TIMM44 TKT TLN1 TMA16 TMED10 TMEM33 TMOD3 TMPO TMSB10 TMX1 TNPO1 TNRC6B TOMM22 TP53 TPI1 TPM3 TPP2 TPR TPT1 TRA2A TRA2B TRAFD1 TRAP1 TRIM21 TRIM27 TRIM28 TRIM4 TRIR TRMT1 TRMT112 TSFM TSLIG3A TSLIG3B TSR1 TTLL12 TUBA1C TUBB TUBB4A TUBB4B TUBB6 TUFM TXLNA TXN TXNDC12 U2AF1 U2SURP UBA1 UBAP2L UBE2D2 UBE2D3 UBE2E1 UBE2E2 UBE2E3 UBE2G2 UBE2I UBE2L3 UBE2N UBE2O UBE2W UBL4A UBR5 UBTD1 UBXN1 UCHL1 UCHL3 UPF1 UPF3B UQCRB UQCRC1 UQCRC2 UQCRH USP15 USP7 UTS2 VARS1 VBP1 VCP VDAC1 VDAC2 VDAC3 VIM WARS1 WDR1 WDR26 WDR77 XPO1 XRCC5 XRCC6 XRN2 YARS1 YARS2 YBX1 YBX3 YKT6 YPEL5 YTHDC1 YTHDF2 YWHAE YWHAG YWHAH YWHAQ YWHAZ ZBTB21 ZBTB24 ZC3H11A ZC3H14 ZC3H15 ZC3HAV1 ZC3HAV1L ZDBF2 ZNF768 ZNHIT6 ZNRD2 ZRANB2

Column: pbio.1002347.s002.xlsx-OTUB1_WT_Interactome-Unnamed_22; pbio.1002347.s002.xlsx-OTUB1_WT_Interactome-Unnamed_37
Genes (131): ABCF1 ABCF2 ADSL AGK AIFM1 AIMP2 ARCN1 ASNS ATP5F1C ATP5MK BAG2 BSG CAD CALD1 CBR1 CBS CCNB1 CHORDC1 CKAP2 COL1A1 COXFA4 CRKL CSE1L CSRP2 CTNND1 CTPS1 DNAJA1 DNAJC7 ELOC ELP1 EPM2A ERP29 FARSB FLYWCH2 GCLM GET3 GPX4 HIF1AN HSD17B12 HSPA1A HSPA4 HSPA5 HSPA6 HSPA8 HSPA9 IDH3B ILKAP IMMT IRS4 KARS1 KCTD12 LAGE3 LUC7L2 MAGED2 MAP4 MAPK1 MAZ MCCC2 MPG MSH2 MTPN NBPF9 NOLC1 NOSIP NUDC NUP93 OSGEP OTUB1 PCBP1 PFAS PFN2 PGRMC1 PHGDH PIN1 PPA1 PRDX1 PRDX2 PRDX5 PRSS38 QPCTL RANBP1 RCC1 RCC2 RFX7 RP9 RPL26L1 RRM1 SDHA SDHB SEC61B SLC16A1 SLC25A1 SLC25A11 SLC25A13 SLC25A3 SLC25A5 SLC27A4 SLC3A2 SLIT3 SNRNP27 SRP9 SRPRB SSR4 STEEP1 STUB1 TARDBP TCEA1 TDP2 TIMCC TOMM22 TRIR TSFM TXLNA TXN UBE2D2 UBE2D3 UBE2E1 UBE2E2 UBE2E3 UBE2G2 UBE2L3 UBE2N UBE2W UBL4A UBTD1 UQCRH UTS2 VDAC3 YTHDF2 ZBTB21 ZC3HAV1L

Column: pbio.1002347.s002.xlsx-OTUB1_N22A_Interactome-Unnamed_22; pbio.1002347.s002.xlsx-OTUB1_N22A_Interactome-Unnamed_37
Genes (274): AARS1 ABCF2 ACAT1 ACAT2 ACLY ACOT7 ADSL ADSS2 AGK AHSA1 AIFM1 AIMP2 AK2 ALDOA ANP32A ANP32B ANP32E APEX1 API5 ARCN1 ARF4 ARF5 ARHGDIA ASNS ATIC ATP1A1 ATP5F1A ATP5F1B ATP5IF1 ATP5MK ATP5PB ATP6V1A BAG2 BCAP31 BPNT1 BSG CACYBP CAD CALD1 CALR CALU CAND1 CANX CARM1 CBR1 CBS CCNB1 CD2BP2 CDK1 CDKN2A CHORDC1 CKAP2 CKAP4 CKB CLIC1 CNN3 COPA COPB1 COX5A COX5B COX6C COXFA4 CRKL CS CSDE1 CSE1L CSRP2 CTNND1 CTPS1 DLD DNAJA1 DNAJB1 DNAJC7 DNAJC8 DYNLL1 EDF1 EEF2 EIF4A1 EIF4H EIF6 ELOC ELP1 ENO1 EPM2A ERP29 ERP44 ESD EZR FARSA FARSB FASN FDPS FEN1 FKBP3 FKBP4 FLYWCH2 FUBP1 FUBP3 GAPDH GART GCLM GET3 GIGYF2 GMPS GPX4 GSTP1 HDGF HIF1AN HMGB2 HPRT1 HSD17B10 HSD17B12 HSP90AA1 HSP90B1 HSPA1A HSPA4 HSPA4L HSPA5 HSPA6 HSPA8 HSPA9 HSPD1 HSPE1 HSPH1 IDH3B ILKAP IPO5 KARS1 KCTD12 KHSRP KPNB1 LAGE3 LBR LDHA LDHB LETM1 LRRC59 LSM3 MAGED2 MAP4 MARCKSL1 MCCC2 MCM6 MPG MRPS7 MSH2 MTHFD1 MTPN NASP NBPF9 NOSIP NSUN2 NUDC NUP93 OAT OSGEP OTUB1 P4HB PAICS PARK7 PCBP1 PCNA PDCD5 PDIA3 PDIA6 PFAS PFN1 PFN2 PGK1 PHB1 PHB2 PHGDH PIN1 PIN4 PKM PLS3 PPA1 PPAT PPM1G PRDX1 PRDX2 PRDX5 PRDX6 PRKCSH PSME3 PSMF1 PTGES3 PTMA QPCTL RAN RANBP1 RANGAP1 RCC1 RCC2 RPA1 RPL26L1 RPN1 RPN2 RRM1 SDHA SDHB SEC61B SELENOK SET SF1 SFN SFXN1 SGTA SH3GL1 SHMT2 SLC16A1 SLC25A1 SLC25A11 SLC25A13 SLC25A3 SLC25A5 SLC27A4 SLIT3 SNX2 SRM SRP54 SRPRB SSR4 STIP1 STMN1 STMN2 STUB1 SYAP1 TARDBP TARS1 TBCA TCEA1 TDP2 TIMCC TLN1 TMED10 TMSB10 TOMM22 TPT1 TRAFD1 TRAP1 TRIR TTLL12 TUBB4A TUBB4B TUFM TXLNA TXN UBA1 UBE2D2 UBE2D3 UBE2E1 UBE2E2 UBE2E3 UBE2G2 UBE2L3 UBE2N UBE2W UBL4A UBTD1 UCHL1 UCHL3 UQCRC1 UQCRC2 UQCRH UTS2 VDAC2 VDAC3 XRCC5 YTHDF2 YWHAQ YWHAZ ZC3H15 ZC3HAV1L
